Paper: PMC11368677
Source: Rummagene, which extracts columns of genes from supplementary tables. Genes are given as human symbols even where the study used another organism, and not in the table's order.

Column: mmc1.pdf-18-Gene; mmc3.pdf-27-Gene
Genes (11): GBP2, GAPDH, GFAP, CD109, CD44, FBLN5, PSMB8, TIMP1, CXCL10, TM4SF1, C3
